Paper: PMC2898705
Gene lists read by software from the paper's tables and supplementary files (Rummagene). Names were converted to human gene symbols, whatever the organism studied; row order is not kept.

Column: 1476-4598-9-146.nxml--Gene_Symbol1
Caption: datasets for early human HCC from Wurmbach et. al. [8] and Mas et. al. [**2**]  List of 35 cross-species conserved early HCC signature genes with qRT-PCR and independent human/rat early HCC validations overlaidVIM*DCNEIF4EBP1*AQP1IMPA2FBN1DCK*GJA1*SP100*SGCB*FGFR2*ABCC9MMP2*LGALS3BP*GSTA1*NAT8HMGB2*EXPH5COL1A1*POLRMTAGPAT2CTBP2*PROM1HPX*HEPHHLA-DQA1*COL5A2BIRC3DPP4AGL*PDZK1IP1SRPXIL13RA1IGFBP3PLN*
Genes (19): IL13RA1 NAT8 DCN PDZK1IP1 EXPH5 SRPX PROM1 BIRC3 POLRMT ABCC9 IGFBP3 HLA-DQA1 IMPA2 AGPAT2 COL5A2 DPP4 AQP1 FBN1 HEPH
